Gene lists read by software from the paper's tables and supplementary files (Rummagene). Names were converted to human gene symbols, whatever the organism studied; row order is not kept.

Genes (18): IL16, IL18, IL9, CCL7, IL7, CCL2, CCL27, IL6, IL10, IL2, IL5, CXCL8, IL17A, CSF3, IL4, IL13, HGF, CSF1
Column: BLOODA_ADV-2023-012246-mmc1.pdf-1-Abbreviation

Genes (6): IL10, IL13, IL16, IL18, IL17A, HGF
Column: BLOODA_ADV-2023-012246-mmc1.pdf-234-HGF

Genes (7): CCL7, IL9, IL5, CCL2, IL6, IL7, CXCL8
Column: BLOODA_ADV-2023-012246-mmc1.pdf-236-IL5

Genes (5): MIF, CXCL9, CSF1, CCL5, CCL7
Column: BLOODA_ADV-2023-012246-mmc1.pdf-237-MCP3

Paper: PMC11117010
